Gene lists read by software from the paper's tables and supplementary files (Rummagene). Names were converted to human gene symbols, whatever the organism studied; row order is not kept.

Genes (303): PPL TAX1BP3 APCS RACK1 ENO1 IGK HMGB1 PFKM IVL RPS16 HSPA8 RPL6 UQCRC2 ACTB PGAM1 RPN1 RPS14 SERPINB12 RBMXL1 HSPA4 ACTN4 S100A8 RARB UBA1 DSC1 JCHAIN RPLP1 S100A9 HLA-A RPL10A PDE8B RPL15 RPS19 ANO7 TACSTD2 HBA2 SH3BGRL3 ANXA3 EPRS1 HSP90AA1 NPM1 RPLP2 KRT8 DEFA3 WDR1 ATP2A2 ARG1 GPI AHNAK SIGLEC16 PRDX5 RPS20 RTN4 HPX GFAP TOLLIP PFN1 EEF1G PSME2 IL1RN RPS25 H4C8 PPIB ASPRV1 HNRNPM PTBP1 OLA1 GSTP1 ILF2 TXN LCN2 RPL23A FABP5 TRIM29 S100A12 HNRNPD VAT1 DSC3 ATP5F1B MYH14 ACTR3 RPL29 DMKN CALML5 RPL7 RPL5 C8A RPL9 FN1 FAU EIF2S1 BANF1 PSMA7 DNAH10 RAB1A TPI1 RPS7 PRXL2A KRT77 CCDC39 ELANE HNRNPK H2AC11 HSPD1 LGALS7 RPS6 SPTBN2 C4B TKT PSMA4 RPS26 DYNLL1 MYL6 EIF3K APOBEC3A S100A14 RPL18 RPS27A FGB CAPN1 NAMPT SERBP1 ANXA1 TUBB4B DYNC1H1 HSD17B10 MDH1 RPL26 HAL STX16 MPO EIF3L KRT6A ZNF185 TUBA4A CALML3 HBB ACTR2 ARHGDIA PSMA1 KLK6 CAPZA1 GAPDH HNRNPC RPL27A DBI CAST ATP5MK RAB10 FLG H3-7 NUCLEOLIN VTN BLMH CD44 ITIH2 SBSN ANXA2 UBE2N TCP1 C1QB SERPINB3 HSPA1A HADHA RPS4X PDIA3 C3 HNRNPA1 AP2B1 GSN CLTC RPS3 CFL1 RNASE7 ALDOA FAM25A NPEPPS PLS3 KBTBD3 APOB PSD DSP CKAP4 GLUL VDAC2 IGL P4HB PLIN3 TPM3 LYZ ANXA5 MYH9 PKP3 RPL19 EVPL PRG2 HNRNPA2B1 SLC25A3 TPT1 CSTB IDE ARF4 APOA1 FLNA HSD17B4 PSMB3 CPNE3 HSPE1 RRBP1 CST6 DDX3X PHGDH CANX LDHA XRCC6 MDH2 PDIA4 S100A7 ANXA8L1 ITIH4 GLRX POF1B CCDC6 RPL21 PABPC1 H2BC13 ALDH1A2 ORM1 SERPINA1 DSC2 RPS8 ARF3 PSMB8 VCL DSG3 EIF4A3 CNTLN CASP14 FLG2 PRDX1 PCDHAC2 SLC25A5 RAB11A SULT2B1 PPP2R1A EZR A2M PRDX6 SERPINB5 RPS2 FGA YWHAQ COPB1 RPLP0 ATP5F1A FASN RPL14 RNH1 HP LMNB1 PKP1 LRRC9 TRDMT1 S100A10 CALM1 C1QC FLNB CSF2RB RPL13 EPPK1 DSG1 RPS13 RPS24 CCT8 PDCD6IP PGK1 DLD RAB7A PIP PSMA2 EEF1B2 C1QBP BTF3 HMOX1 GSDMA SFN NCCRP1 MT-CO2 KLK10 DHX9 KPRP ARHGAP1 CNOT12 RPL7A GGCT DECR1 RPSA PKM CTSG PLEC TUBA1A DBNL GC
Column: 13046_2022_2543_MOESM5_ESM.xlsx-MDHDH-SENSE-Gene_Name
Caption: MDH2 and PSMA1 interacted with MDHDH (Fig. 3G, Supplementary Figure S4F and Supplementary Table **14**)  Additional file 5

Genes (38): CSF2RB YWHAZ KRT6A KPLCE ATP5F1A GAPDH EEF1A1 HBA2 DCD TUBA1C TUBB2B RGPD3 IMPA1 DHX9 LCN1 PIP DSC1 KBTBD3 HRNR HSP90AB1 HNRNPA2B1 HBB MMP21 CNTLN HNRNPK S100A7 CROCC JUP HNRNPD SCN4A ACTB ENO1 PTBP1 DIRAS2 S100A8 SPATA19 ANXA2 HNRNPU
Column: 13046_2022_2543_MOESM5_ESM.xlsx-MDHDH-ANTISENSE-Gene_Name
Caption: MDH2 and PSMA1 interacted with MDHDH (Fig. 3G, Supplementary Figure S4F and Supplementary Table **14**)  Additional file 5

Genes (238): PGRMC1 MSN PARK7 FLNC RAB2A YWHAZ PFKP RPS19 PRDX1 PRKCSH RPS16 YWHAB MTHFD1 BSG PTBP1 H2BC12 EIF2S2 KRT1 CAPG YWHAE GPI HNRNPD PDIA6 PGM1 HSPD1 ASPH LDHB CALD1 H1-2 TPT1 HNRNPA2B1 MYL6 RRBP1 HNRNPL TPM1 ZYX RTN4 HSPA5 CDC37 ACTN4 SEC22B TKT FLNA BASP1 HNRNPAB TRMT112 CCT2 NACA HSPA9 MARCKS RPL12 S100A11 ANP32A NPM1 DYNC1H1 ATP5F1B DCD TPD52L2 NUCLEOLIN LGALS1 MAP1B TPM4 MDH2 ACLY IQGAP1 GDI1 LMNA LAP3 EEF1A1 FLNB ILF3 RAB1B ACO2 EEF1G KRT5 PGRMC2 CAVIN1 RPS8 CD44 RPLP2 CCT8 CCT3 PAICS ATP1A1 CALR PSMA1 RAN TLN1 RECQL RPS3A EIF2S1 PA2G4 CAPZB RCN1 KRT9 HDLBP S100A6 FUBP1 ERO1A GANAB RPL4 LASP1 SYNCRIP DLST UCHL1 GDI2 AARS1 LMAN1 SH3BGRL3 KRT14 PHGDH CLIC1 RPL11 ACTN1 HSPA8 ANXA2 KPNB1 XRCC5 HNRNPU GAPDH GNB1 MDH1 ERP29 TPI1 ARHGDIA ATP5F1A RPS9 HSP90AB1 PKM PTMA RPS3 NAMPT ACACA ELAVL1 PDIA4 PPIA ACTB PLOD2 SERBP1 HNRNPH1 ARF3 PSMB6 ITGA3 UGDH YWHAQ VCL HSPE1 TUBB ENO1 P4HA2 TAGLN2 ANXA1 P4HA1 HNRNPK PDIA3 YWHAG RPL19 HRNR PGK1 RNH1 ANXA5 PSME2 KHSRP SND1 DYNC1LI2 HSPB1 RACK1 CALU MAP4 GLUD1 LDHA TFRC HLA-A RPN2 CANX P4HB MVP HSP90AA1 RRAS2 RPS28 H1-5 HNRNPM EWSR1 CAP1 HNRNPA3 YBX1 PLIN3 RPS18 PFN1 AKR1B1 MYH9 TUBA1C KRT2 EEF1B2 NIBAN2 YBX3 CTSB ILF2 AHNAK HSP90B1 HNRNPH3 HADHA CKAP4 CCT4 VIM ITGB1 RPLP0 EEF2 TGFBI GSN SF1 RPS14 CAPZA1 KRT10 PXN RPL26 PGD HSPA4 STMN1 SFPQ ANXA6 ALB UBA1 GBE1 EEF1D NDRG1 HSPA1A ACTR2 AHCY LGALS3 ALDOA EIF4A1 TUBB4B ACTC1 PPIB MXRA7 DPYSL2 PGAM1
Column: 13046_2022_2543_MOESM4_ESM.xlsx-Annotation-sense_238-Gene_Symbol
Caption: 3E. The results show that the main function intersection was carbon metabolism (Supplementary Table **13**)  Additional file 4

Genes (274): CCT7 HLA-A TMED10 ENO1 YBX3 TKT RPS19 PUF60 SND1 PGAM1 HNRNPA2B1 KIF5B HSPD1 TLN1 PDAP1 YWHAG NAMPT EEF1D FLNC RPS9 ALB GPI SEPTIN9 YBX1 CD44 ATP5F1B NACA G3BP1 EEF2 PPIA RPL12 CAPG RPS2 HNRNPF LDHA GAPDH RNH1 RPS3 ACACA MTHFD1 NUCLEOLIN KRT10 PARK7 XRCC6 CALD1 EEF1G GNAI2 EEF1A1 HNRNPD NIBAN2 DYNC1H1 RAB11A PDIA6 ACTN1 ALDOA DLST ALDOC KRT2 HSP90B1 KRT9 H2BC12 ABCF1 PA2G4 LMNB1 PCBP2 CDC37 ILF3 RPL3 AMPD2 ZYX RPN1 EIF4G1 MDH1 ANXA5 FUS MVP PPP1CB DDX6 EIF4A1 TUBA1B TFRC LDHB XRCC5 S100A6 SET EIF4B HNRNPAB CFL1 RPS28 NDRG1 P4HB MARCKS TAGLN2 AHNAK MYL6 RPS16 PTMA P4HA2 CTTN ANXA2 HNRNPL RPL7 H1-2 CKAP4 VCL H1-5 ARF4 PLIN3 CALML3 ANXA1 HNRNPA3 MYH9 PTBP1 MAP1B PHGDH MAP4 IQGAP1 KRT5 P4HA1 SH3BGRL3 DHX9 FLNB RPS8 RPS3A HNRNPU CALU PGK1 CTSD RPS18 TPT1 RACK1 TUBB6 FUBP1 EIF2S1 CCT4 HBS1L LRRC59 RPL22 ATP5F1A GSN HSPB1 KPNB1 BASP1 CLIC1 YWHAZ HSP90AB1 PFN1 HDGF ETFA AARS1 CAP1 RRBP1 SERBP1 DDX17 HSP90AA1 RPL11 HNRNPA1 ILF2 SYNCRIP UCHL1 ERP29 RPL26 CALR RAB2A TPD52L2 SFPQ PABPC1 RPLP2 KRT14 DCD HNRNPM TPM4 HSPA5 PLOD2 RPL19 AHNAK2 RAB1A RPSA KHSRP PGM1 HSPA9 VCP NME1 CAVIN1 FSCN1 PRKCSH CAPZB ACTC1 HMGB1 RAB5C ATP1A1 ITGB1 DHX36 APEX1 DPYSL2 HSPA1A CASP14 GBE1 HSPA4 RCN1 RPS4X PDIA3 NPEPPS TUBB4B EWSR1 CAPZA1 PDIA4 HADHA GLUD1 ERO1A CANX ACTN4 BSG RPL36 SSB TRMT112 RAN EIF2S2 CBR1 HNRNPH1 RPL4 SEC22B MSN HRNR PLOD1 YWHAQ HNRNPH3 CCT8 DTYMK CAPN2 PLEC UBA1 PSMB6 RPL18 DDX3X RTN4 PRDX1 YWHAE CCT2 PPIB YWHAB CLTC RPL15 HDLBP G6PD LMNA RPL6 ARHGDIA S100A11 AHCY MYOF ACLY AKR1B1 CCT3 CALML5 PKM FLNA RAB7A LASP1 EEF1B2 KRT1 VIM ACTB RPS14 LGALS1 GANAB CLIC4 TUBB TPI1 PSME2 RPL5 HSPA8 HNRNPK NPM1
Column: 13046_2022_2543_MOESM4_ESM.xlsx-Annotation-antisense_275-Gene_Symbol
Caption: 3E. The results show that the main function intersection was carbon metabolism (Supplementary Table **13**)  Additional file 4

Genes (37): RPN2 RPLP0 MDH2 ELAVL1 TPM1 PGD PAICS MXRA7 SF1 GDI2 ACTR2 ANXA6 RECQL PSMA1 PXN PGRMC2 RRAS2 RAB1B TUBA1C DYNC1LI2 ASPH UGDH CTSB LGALS3 PGRMC1 TGFBI ACO2 LAP3 ARF3 GNB1 ITGA3 HSPE1 GDI1 STMN1 PFKP ANP32A LMAN1
Column: 13046_2022_2543_MOESM4_ESM.xlsx-Annotation-sense_only_37-Input_ID; 13046_2022_2543_MOESM4_ESM.xlsx-Annotation-sense_only_37-Gene_Symbol
Caption: 3E. The results show that the main function intersection was carbon metabolism (Supplementary Table **13**)  Additional file 4

Paper: PMC9758949
